Paper: PMC2730511
Gene lists read by software from the paper's tables and supplementary files (Rummagene). Names were converted to human gene symbols, whatever the organism studied; row order is not kept.

Column: v1.xml-Table_2-Associated_gene
Genes (5): KRT33A, RAP2A, SLC8A1, ZNF510, ZNF782

Column: v1.xml-Table_4-Published_GWAS
Genes (36): ACAN, ADAMTS17, ADAMTSL3, ADGRG6, ANAPC13, ANKFN1, ANKS1A, BCAS3, BMP2, BMP6, CABLES1, CHCHD7, CRLF3, DLEU7, DOT1L, EFEMP1, GDF5, GNA12, H1-3, HHIP, HMGA2, IHH, ILRUN, LCORL, LIN28B, NOG, PEX2, PLAG1, PTCH1, SCMH1, SOCS2, SPAG17, TRIP11, ZBTB38, ZNF462, ZNF678
